Paper: PMC11000618
Gene lists read by software from the paper's tables and supplementary files (Rummagene). Names were converted to human gene symbols, whatever the organism studied; row order is not kept.

Column: RSSN_21_2336095.nxml-Table_1-Gene_name
Genes (9): MFN2 FIS1 MFN1 NRF1 HK2 OPA1 SIRT1 SLC2A4 TFAM
